Source: Rummagene, which extracts columns of genes from supplementary tables. Genes are given as human symbols even where the study used another organism, and not in the table's order.

Genes (8): ADA, CAT, CCNA2, CDC25C, NR3C2, RNASE1, SLC2A1, SMS
Column: v1.xml-Table_3-Unnamed_0

Paper: PMC13504042
